Paper: PMC3924578
Gene lists read by software from the paper's tables and supplementary files (Rummagene). Names were converted to human gene symbols, whatever the organism studied; row order is not kept.

Column: DataSheet5.XLS-390_eSNPs-SNP_Gene
Caption: Click here for additional data file
Genes (195): SLX4IP SLC39A8 TAT INPP5E LIG1 TTC19 SLC2A11 RABEP1 HNRNPL CMBL CABIN1 DSTYK PSMB9 SDR39U1 MYOM2 CARD8 HMBOX1 SHTN1 NSL1 CDC42 KCTD12 NCF4 AGPAT2 SLC14A1 LCLAT1 DCTN5 CDC16 SNX14 SIDT2 ZNF266 LSM11 ZDHHC7 EEF1D VAV3 LINS1 HLA-DQB1 ZFAND4 COMMD1 CD151 DCXR NSF CRBN MS4A4E FN3KRP ELAPOR1 ACER3 HLA-DQA1 SOS1 FXYD5 ANKLE1 C9orf78 PHF20 HSPA1L LAMA5 TMEM116 ADCY7 GALNT18 ZNF473 KRIT1 GSTA2 WDR74 VASP LAX1 FKBP1A USF1 PPIL3 HPCAL1 GSTO2 CDKL1 DPEP2 GALNT4 NDUFB10 GSTM1 ZCCHC7 MTO1 NAGK ABCA7 ACACB SRI TCEA3 ZNF713 SURF6 OAS1 CDK5RAP2 DHRS1 ZMIZ2 TFG VSTM1 PILRB SMC1B HMOX2 CXCL5 SMG7 CD36 FLCN HOXB2 TTC32 HMGN1 SUGP1 NUDT7 ZKSCAN5 CRAT CPA1 TMPRSS9 NRIP3 CCT8 NT5DC3 EAPP MPPE1 DIP2A SNX29 CENPK LRRC58 LRRC25 FOXK2 SLC41A3 NECAB2 LRIT3 ADAM17 RUFY1 MFF GOLGB1 MRPL54 PPFIBP2 CTNNAL1 CAPN12 RNF149 NIPAL1 FAM20A NLRP5 CNOT6 SEMA4G PPP3CA PTGS2 FDFT1 TMEM14C ALKBH7 FIBP DDX11 FKBP10 TNFRSF9 CRYGS USP48 UBE3C HIP1 ZNF322 ROBO1 XYLT1 LILRB1 TAP2 DEAF1 DDX56 MPZL1 H1-0 SYS1 VAMP4 BRK1 MTRR UBR4 RPUSD4 MYBPC2 PPT1 CLEC12A MAN1C1 SPMIP6 CNN2 GAPT ANKAR LST1 C2CD5 ZHX2 RPA1 MCM3AP RPL14 LZTS2 RNF181 SLC25A29 TMX4 KLHL9 SERTAD3 XKR9 NARS2 CCDC137 TNPO3 AKTIP CREB1 RHPN1 RNF34 PARM1 IFT140 FZD3 ERAP2 FRS2 RAD21 BLK

Column: DataSheet5.XLS-390_eSNPs-Probe_ID_GENE
Caption: Click here for additional data file
Genes (314): PILRB TMX4 SEMA4G KCTD12 ULK3 MYOM2 PPT1 SLC41A3 INPP5E ZSWIM7 EAPP VASH1 CCL3L3 SDHAF3 CYP27A1 TMEM107 TIMM22 SLC25A29 TMEM80 BNIP3L ABCA7 HMGN1 TMEM204 RNF182 RPS26 PTGS2 PARM1 HPCAL1 RIOK3 LRRC58 IRX3 HMBOX1 SIGLEC7 ZNF418 CARD8 ESPN MRPL54 SCGB3A1 PTPA CCT8 ELOB LCLAT1 MRPL43 GSTA5 XYLT1 NUP54 RUFY1 HBA2 TSPYL1 GSTM2 CD36 HSPA1B TCTN1 CLEC12A PPFIBP2 HFE SYS1 ALKBH7 DCAF10 SOS1 TFG ANKDD1A ASNSD1 TBCCD1 LST1 GSTO1 GNLY CD151 SLC14A1 CDC16 SRI ERAP2 TMEM14C IRF5 CSNK1D FOLR3 MICA TMEM116 LILRA3 PNPLA2 CTNNAL1 LMNTD1 ABTB2 LRRC25 COMMD1 DPEP2 CPNE1 NT5DC3 RWDD3 TTC32 LILRB1 RPL14 TOMM5 RAP1GAP KRIT1 RABEP1 VAV3 VRK3 ANTXR1 HNRNPL MTRR NAGK LAMA5 CPA5 DIP2A AGPAT2 GALNT10 GAR1 BIN3 EEF1A1 PAM POMZP3 TOR2A DHRS1 ECHDC3 DENND2C RETN ZP3 HLA-DQB1 ACTA2 CMBL RPS20 RPS15A RNF181 VPS26A HLTF VASP FUCA1 AMY1A SPIB SMG7 TACO1 RBPMS2 NARS2 CNN2 TMEM158 NT5C3B RPRD2 AMY1C ARL16 CAPN12 FN3KRP TMEM176B DSTYK PHLPP2 UBR4 NAPRT ACER3 NMRAL1 GALNT4 FDFT1 HOXB2 NMNAT3 NSG1 RPS23 FKBP1A CYBRD1 ZHX2 ENC1 C4BPA ASAP3 SUSD2 NINJ2 SIRAL2 NUDT2 SPATA20 BRD7 RNF34 GYPE POLR1H NFXL1 PVALB CYTIP PLA2G4C THG1L DCTN5 MRPS17 TENT5C PSMB9 NECAB2 FXYD5 CD200 OAS2 HLA-DRB4 MAU2 SLC71A2 GSTM1 GOLGB1 ARL17B HNMT METTL21A TMEM176A SERTAD3 OTOF NEXN SHTN1 TEAD2 C3AR1 SVBP CDK5RAP2 CHURC1 CCDC121 HEBP1 KCTD10 SACK1A CHKA MYOM1 POLR2J HLA-DRA AZIN1 SLF1 MPRIP TOP1MT BPGM MPZL1 VSTM1 CDKL1 ZNF318 LPCAT2 HEBP2 AP5M1 TRPC4AP VPREB1 TAGLN RPA1 HLA-DPB1 KLHL9 CRBN TMPRSS9 SLC39A8 MPPE1 OAS1 LAX1 ELAPOR1 FLCN AAGAB CXCL5 SIDT2 ZNF611 HLA-DRB1 CENPK IPO8 ZDHHC7 YOD1 CTSW LEMD3 HIP1 GM2A TSTD1 HLA-C MFF CCL3L1 ZMIZ2 TUBB2A SCO1 HLA-DQA1 GGPS1 GSTT1 LACTB2 SURF6 STAT6 TCFL5 PRKAR1A JUP MS4A6A NEFL GAPT ST8SIA1 DCXR WAC NUDT7 OASL CHKB SDR39U1 LINS1 ORMDL1 AKTIP TOR1A HLA-DRB5 GPATCH4 UTS2 FOXK2 LY86 UPF3A GCAT ZCCHC7 PPIL3 ZNF266 MKKS VAMP4 FAM167A RAD21 RPUSD4 ATP5MF CHI3L1 BIRC2 FZD3 CRAT ADAM17 GSTM4 IQCN SNX29 UNC93B1 ANKLE1 EIF5A DEFB1 HBD DDX11 UBE3C CAPN9 TATDN3 TAP2 TMED4 NAPG
